Gene lists read by software from the paper's tables and supplementary files (Rummagene). Names were converted to human gene symbols, whatever the organism studied; row order is not kept.

Genes (5): CYP1A1 CYP1A2 CYP2C19 CYP2D6 CYP3A4
Column: main.nxml-Table_1-Gene

Paper: PMC11314886
